Paper: PMC10636886
Gene lists read by software from the paper's tables and supplementary files (Rummagene). Names were converted to human gene symbols, whatever the organism studied; row order is not kept.

Column: 12915_2023_1756_MOESM5_ESM.xlsx-XL-genename_H
Caption: We recently curated a comprehensive list of 1**5**  Additional file 5. Human coding sites that are also edited in Xenopus
Genes (42): AMDHD2 CACNA1D CADPS CASKIN2 CCNI CLDN9 CNPY3 COPA CPSF6 CYFIP2 DMWD DNTTIP1 FLNA FLNB G6PC3 GIPC1 GRIA2 GRIA3 GRIA4 GRIK1 GRIK2 HSPA1L NAGLU NUP214 ORC5 PRKCSH PTBP3 RBM48 RGPD3 RGPD8 SH3BP4 SLAIN1 TMED5 TMEM129 ZFPM1 ZIC1 ZNF219 ZNF316 ZNF397 ZNF582 ZNF77 ZNF891

Column: 12915_2023_1756_MOESM5_ESM.xlsx-XT-genename_H
Caption: We recently curated a comprehensive list of 1**5**  Additional file 5. Human coding sites that are also edited in Xenopus
Genes (35): CACNA1D CADPS CARD19 CCNI CLDN9 COG3 COPA CYFIP2 DCHS1 FAM219A FLNA FLNB GRIA2 GRIA3 GRIA4 GRIK1 GRIK2 HDAC10 KCNA1 KDM6B LMTK3 NEIL1 NUP214 PELP1 PIGO SLCO2B1 SPEN XKR6 ZNF154 ZNF358 ZNF582 ZNF587 ZNF77 ZNF814 ZNF891

Column: 12915_2023_1756_MOESM4_ESM.xlsx-XL-genename_H
Caption: We asked if the 58 mammalian ADAR targets could also be found in frogs; 5**4**  Additional file 4. Conserved mammalian sites that are also edited in Xenopus
Genes (12): ADARB1 CACNA1D CADPS COPA CYFIP2 FLNA FLNB GRIA2 GRIA3 GRIA4 GRIK1 GRIK2

Column: 12915_2023_1756_MOESM4_ESM.xlsx-XT-genename_H
Caption: We asked if the 58 mammalian ADAR targets could also be found in frogs; 5**4**  Additional file 4. Conserved mammalian sites that are also edited in Xenopus
Genes (14): ADARB1 CACNA1D CADPS COG3 COPA CYFIP2 FLNA FLNB GRIA2 GRIA3 GRIA4 GRIK1 GRIK2 KCNA1
